Paper: PMC4613245
Source: Rummagene, which extracts columns of genes from supplementary tables. Genes are given as human symbols even where the study used another organism, and not in the table's order.

Column: ijms-16-21128.nxml--Target
Caption: a template that consists of either plasmids or single-stranded oligodeoxynucleotides (ssODNs) (Figure 1A,B, and **Table 1**)  Selection-independent seamless genome editingIL2RγRSK2SNCACCR5AKT2PHOX2B
Genes (5): AKT2, CCR5, PHOX2B, RPS6KA3, SNCA
